Paper: PMC11522423
Source: Rummagene, which extracts columns of genes from supplementary tables. Genes are given as human symbols even where the study used another organism, and not in the table's order.

Column: 41598_2024_76982_MOESM1_ESM.pdf-0-hgnc_symbol
Genes (53): ALOX5 ALOX5AP ANXA3 APMAP ARG1 BMX CHIC2 CKLF CLEC4D CYSTM1 DAAM2 FAM120AOS FBXO38 FHL2 FKBP1A GALNT14 GPR141 GYG1 HMGB2 IFT172 KDM2B KIAA0319L KLHL2 LAT2 LILRA2 MANSC1 MAPK14 MBLAC2 MCEMP1 METTL9 MGAM MYL6 NUMB NUP214 PECR PPIP5K1 PRR13 PSMD9 RAB31 RALGAPA2 REPS2 RFTN1 ROPN1L S100A12 S100A8 S100A9 SELL SLC9D1 TMEM11 TSHZ3 WIPI1 ZDHHC3 ZFP90

Column: 41598_2024_76982_MOESM1_ESM.pdf-0-ensembl_gene_id
Genes (54): ALOX5 ALOX5AP ANXA3 APMAP ARG1 BMX CHIC2 CKLF CLEC4D CYSTM1 DAAM2 FAM120AOS FBXO38 FHL2 FKBP1A GALNT14 GPR141 GYG1 HMGB2 IFT172 KDM2B KIAA0319L KLHL2 LAT2 LILRA2 MANSC1 MAPK14 MBLAC2 MCEMP1 METTL9 MGAM MRFAP1L2 MYL6 NUMB NUP214 PECR PPIP5K1 PRR13 PSMD9 RAB31 RALGAPA2 REPS2 RFTN1 ROPN1L S100A12 S100A8 S100A9 SELL SLC9D1 TMEM11 TSHZ3 WIPI1 ZDHHC3 ZFP90

Column: 41598_2024_76982_MOESM1_ESM.pdf-1-NINJ2; 41598_2024_76982_MOESM1_ESM.pdf-1-ENSG00000171840
Genes (56): AIG1 ASAH1 ATP6V1C1 BLOC1S1 BTBD10 C8orf33 CAP1 CD59 CDA CEACAM4 CLIC1 ENTPD1 F5 FLOT1 GSE1 H2BC5 HEBP2 HTATIP2 IFNGR2 IRAG1 IRAK3 KIF1B LAMTOR1 LCP1 LILRA5 LTB4R MAN2A2 MAP3K3 MMP9 MSRB2 MSRB3 NDUFB3 NT5C2 PER3 PFKFB2 PGD PHF21A PIP4P2 PLBD1 PLXNC1 PSMD4 PXK QPCT RAB32 RAB7A RETREG2 RIPOR2 SCRN1 SDF2 SLC22A4 SNED1 SQOR TEF TMUB2 TUBA4A USB1

Column: 41598_2024_76982_MOESM1_ESM.pdf-2-WDFY3; 41598_2024_76982_MOESM1_ESM.pdf-2-ENSG00000163625
Genes (59): ACAD11 ANP32A ARHGAP19 ARHGDIB ARHGEF11 ARPC2 ATOSB BCL2A1 BRI3 CA4 CATSPER2 CDC42EP3 CFLAR CHMP3 CKAP4 COQ6 CORO1C EEF2K EIF4G3 FCAR GABRR2 GAS7 GLT1D1 GNAS GYPB HPS1 IL17RA KIF3C LSM10 MAPK3 MSL3 MTX1 NOP10 OLAH PADI4 PNPLA1 PSMB3 RALB RGL4 RIPOR3 RNASE2 RNF141 RRAGD RTF2 SELP SFXN5 SLC26A8 SLC2A3 SLC37A3 SPACDR STK16 TGFBR2 THOC5 TMLHE TPM1 UBE2J1 UBL5 URI1 ZFTA

Column: 41598_2024_76982_MOESM1_ESM.pdf-3-ADAM9; 41598_2024_76982_MOESM1_ESM.pdf-3-ENSG00000168615
Genes (53): AQP1 ARL11 BUD23 CCNDBP1 CD300LD CD53 CDIN1 CETP CMTM2 COL10A1 COQ10A ECHDC3 EP400 FTSJ1 GBA1 GLIPR2 GRB10 IL10RB ITGAM LUC7L LYVE1 MAP4K1 MAP4K4 MAPK1 MCTP2 MTARC1 MYL12A NRBF2 OAZ1 OTUD3 PCNX1 PGK1 PIGL PLD4 PRDM5 RNF10 RNF207 SH3GLB1 SLC25A44 SORT1 SP100 SPOCD1 STAB1 TBC1D14 TDP1 TLR2 TOR1A TPST2 TREML2 TREX2 TXN UBAP1 ZNF608

Column: 41598_2024_76982_MOESM1_ESM.pdf-4-PINK1; 41598_2024_76982_MOESM1_ESM.pdf-4-ENSG00000158828
Genes (54): ACSL1 ACSL4 AGFG1 ARHGAP24 ATP2C2 BORCS8 CD63 CPQ CR1 CR1L ECE1 FBXL13 FTL GADD45A GPAT3 H2AC13 HCLS1 HHAT HNRNPDL IL1R1 KLHDC8A KMT2A LRRN1 MAP2K6 MARCHF2 MEF2A MSH5 MSRB1 MTF1 MTMR3 NATD1 NFATC2IP NUBPL PEX26 PLEK2 PYGL RAB3IL1 RBM47 RBMS1 RHOG S100A11 S100A6 SLC36A1 SMAD3 SRGN SSH2 SUPT4H1 TANGO2 TPST1 UBE2D4 USP10 USP4 VNN2 ZNF383

Column: 41598_2024_76982_MOESM1_ESM.pdf-5-Unnamed_0; 41598_2024_76982_MOESM1_ESM.pdf-5-ENSG00000259268
Genes (54): ADAM19 ADAM22 ALDH1A2 ANKRD34B ATP5F1E ATP6V1E1 BST1 C19orf38 C1RL CA5B CDKL5 CEP290 CHST15 CLSTN1 CMBL CRADD DACH1 DICER1 DRAM1 EXOC6 FAM120C FBXO9 GABARAPL2 GDPD5 GMFG GPR160 H2BC8 IL1RN KLHL8 LRG1 MAN1C1 MTR MYD88 NAIP OSTF1 PPP1R18 PTCD3 RASA3 RASSF2 RNF130 SERF2 SERPINB1 SHISA7 SLA SLCO3A1 SMIM3 SMIM5 SNX11 SOFU1 SUMF2 TBXAS1 TYROBP YIPF1 ZBTB24

Column: 41598_2024_76982_MOESM1_ESM.pdf-6-MCCC2; 41598_2024_76982_MOESM1_ESM.pdf-6-ENSG00000131844
Genes (59): ACOX1 ACVR2B ANKRD22 ARHGEF9 ARPC4 ASPH ATP5MJ DAZAP2 DIMT1 DNAAF5 ERGIC1 FHIP1B FLOT2 FNBP4 GFAP GFOD2 GIT2 GTPBP3 H2BC12 HK3 KAZN LRRC4 MACROH2A1 MAPDA MLX N4BP1 NBPF11 NMNAT2 OR2B6 OSBPL3 PELO PLP2 PLXDC2 POLR2J POMGNT1 PTTG1IP RAB27A RAB5IF RAC1 RAI2 RHCE SETD6 SLC25A23 SLCO4C1 SORL1 SRPK1 TMEM91 TNPO3 TP53I11 TPM3 TRIP12 TTC3 TUBGCP4 TXNRD1 UBE2F VAPA VASP WDR27 ZNRF3

Column: 41598_2024_76982_MOESM1_ESM.pdf-7-ITPR3
Genes (51): ACRBP ANXA11 BIN2 C1QC CCDC17 CDC25B CDK14 CDS2 CEACAM1 DIS3L FADD FYN GRB2 GRINA H2BC12L IFITM2 IL22RA2 IVD LSMEM1 METTL22 MGAM2 MKNK1 NQO2 PFKFB4 PINX1 PLIN4 PPP1R13B QTMAN RAD18 RBMX RHOA RNF13 RNF212 ROPN1L RTN3 SERPINA1 SIGLEC5 SIRPA SKAP2 SLC2A11 SLC31A2 SVIL SYK TALDO1 TMEM158 TMEM45B TMEM92 TNIP1 TPPP3 WDR45 ZNF438

Column: 41598_2024_76982_MOESM1_ESM.pdf-7-ENSG00000096433
Genes (50): ACRBP ANXA11 BIN2 C1QC CCDC17 CDC25B CDK14 CDS2 CEACAM1 DIS3L FADD FYN GRB2 GRINA H2BC12L IFITM2 IL22RA2 IVD LOC102724334 LSMEM1 METTL22 MGAM2 MKNK1 NQO2 PFKFB4 PINX1 PLIN4 PPP1R13B QTMAN RAD18 RBMX RHOA RNF13 RNF212 RTN3 SERPINA1 SIRPA SKAP2 SLC2A11 SLC31A2 SVIL SYK TALDO1 TMEM158 TMEM45B TMEM92 TNIP1 TPPP3 WDR45 ZNF438

Column: 41598_2024_76982_MOESM1_ESM.pdf-8-SDCBP; 41598_2024_76982_MOESM1_ESM.pdf-8-ENSG00000137575
Genes (56): ACSS3 AGPAT1 AHSP APOBEC3A ARID3A BCL6 BEND7 CAMKK1 CARS1 CINP COQ4 CRIP2 CYP2U1 DCAF6 DCTD DEDD DENND3 EMC3 ENHO EVI2B FAH GBGT1 GCA GMPR2 GNB1 GPR84 GZMK H2BC21 HDGF MAPRE3 MCTP1 MXD3 NCF4 NEDD9 PAAF1 PBX1 PCNX2 PEBP1 PHKA2 PPP4R1 PRKCD PRRT2 RAB19 RGS6 SLC41A1 SMAP2 SNX3 SVBP TARBP1 TFDP1 TMEM120A TMEM8B TMEM97 TSTD2 USP32 ZBTB25

Column: 41598_2024_76982_MOESM1_ESM.pdf-9-Unnamed_0; 41598_2024_76982_MOESM1_ESM.pdf-9-ENSG00000260070
Genes (54): AIRIM ALMS1 ARHGAP18 ATP6V0D1 CAMKK2 CARHSP1 CDC42SE1 CPD CYTH4 DRC1 ESYT2 EXOSC8 EXTL3 FCRL3 FLT3LG H2AJ HP HRH2 IL1R2 INHBB ITGB7 LIMD1 MBOAT2 NCF2 NEDD8 NRDC PABPC4 PGM2 PHC2 RBM19 RUFY1 SARM1 SEPHS2 SHPRH SIGLEC9 SLC11A1 SMARCD3 SPIN2B SYN2 TADA3 TBP TFE3 TGFA TIMP2 TP53I3 TPD52L2 TTYH2 TUBA1A UBE2R2 URGCP USP28 WNT10A ZFP41 ZNF395

Column: 41598_2024_76982_MOESM1_ESM.pdf-10-TRIM25; 41598_2024_76982_MOESM1_ESM.pdf-10-ENSG00000121060
Genes (54): ADHFE1 ATF6 ATP6V0E1 ATP6V1B2 ATP8B2 ATXN1 CA1 CCPG1 CDC42 CDKAL1 CLEC4E CLTC CSTA CTSO DBP DIS3L2 ECI2 ENSA ETS1 FBXO25 FCER1G FPR1 FRAT2 GABARAP GSN HLA-DOA IFNGR1 IKZF3 KCNE1 KCTD2 KIAA0930 MRTFB MTMR8 NPTN PGLYRP1 PGS1 PHTF1 PLIN3 PTMA RSU1 SAAL1 SIDT1 SMYD4 SOX8 TAX1BP3 TGFBRAP1 TLE4 TMEM59 TREML1 TXNDC17 UBQLN4 VAV1 ZKSCAN8 ZNF106

Column: 41598_2024_76982_MOESM1_ESM.pdf-11-ABHD5; 41598_2024_76982_MOESM1_ESM.pdf-11-ENSG00000011198
Genes (54): ADAM17 AKAP1 ALPK3 ATOX1 BASP1 CACNA1E CBFA2T2 CDC123 DDX59 DHRS7 DYSF FBXW8 FGR FLT1 FRAT1 GAPDH GGA2 GRAMD1A H4C4 HLA-DPB1 IFI27 LILRB4 LYN MAP3K5 MCU MPP1 MRPS9 MSL1 NDEL1 NEDD4L PDE8A PISD PLEKHB1 PPARG PPP1R3D PSRC1 RABL2B RPN1 S100P SBF2 SKAP1 SLC22A15 SLC38A1 SSRP1 ST3GAL6 STRADA TAX1BP1 TLR5 UBAP1L UPP1 ZNF230 ZNF266 ZNF783 ZNF829

Column: 41598_2024_76982_MOESM1_ESM.pdf-12-ACAA1; 41598_2024_76982_MOESM1_ESM.pdf-12-ENSG00000060971
Genes (56): ADIPOR1 ANKS1A ARL4C C2CD2 CAPZA2 CARD16 CARD6 CBS CHMP1B CSF2RA DET1 DNPEP ESYT1 FAM162A GDE1 GRWD1 GSPT2 H2AC19 HGF HHLA1 IPO5 KDM1A LBR MAP3K4 MFSD1 MRNIP NMT2 NSMCE4A PDXDC1 PIAS1 PLIN5 PPM1M PRDX5 PRKX PSENEN PTPRC RAB13 RAB1B RAB40B RASGRP4 RNF24 RSAD1 SCN1B SDR39U1 SLC8A1 SMG7 SPON1 TCERG1 TMEM181 TMEM50A TRAPPC5 ULK2 YLPM1 ZMYM3 ZNF257 ZNF831

Column: 41598_2024_76982_MOESM1_ESM.pdf-13-MSTO1; 41598_2024_76982_MOESM1_ESM.pdf-13-ENSG00000125459
Genes (53): ANKRD33B C1orf174 C3orf62 CARMIL1 CCND3 CD96 CSGALNACT2 CUX1 DBNL DENND5A DNAJC5 DNMT1 EEF1E1 ENO2 EPB42 FNDC3B GLRX5 GNG5 GPHN IMPA2 ITGAX KLF12 LILRA6 LMO7 MDN1 MPRIP MPZ MYL9 MYO10 NEMP1 NEU1 NPIPA1 NR2C1 OST4 PAN2 PCYOX1L PHLPP2 PROS1 PTEN RAD51D RFXAP SELENBP1 SGIP1 SH3BGRL3 SH3YL1 SIMC1 SYNJ2BP TRAF5 UBP1 UPB1 XPO6 ZBTB40 ZDHHC14

Column: 41598_2024_76982_MOESM1_ESM.pdf-14-Unnamed_0
Genes (55): ACTN1 AGTRAP ANKAR ARL8A ARPC3 ATG7 CAB39 CD163 CD4 CHCHD6 CHD6 DDX51 DNASE2 DOK3 DYNLT1 EIF2B1 EXT1 FAM114A1 FRMPD1 H1-2 HAPLN3 HNRNPH1 HTRA2 ILK ISY1 ITGA2B ITK KCMF1 LAPTM5 LASP1 LGALS3 LIN7A NAIF1 NFAM1 NLRP12 OR2W3 OSBPL9 PCYT1A PHC1 PJA2 PREX1 RAB24 RNF181 RTTN SP1 SPATC1 STX3 SUN1 TAL1 TDRD9 TMED8 TNRC6A UBTD1 WDTC1 ZNF566

Column: 41598_2024_76982_MOESM1_ESM.pdf-14-ENSG00000272072
Genes (56): ACTN1 AGTRAP ANKAR ARL8A ARPC3 ATG7 CAB39 CD163 CD4 CHCHD6 CHD6 DDX51 DNASE2 DOK3 DYNLT1 EIF2B1 EXT1 FAM114A1 FRMPD1 H1-2 HAPLN3 HNRNPH1 HTRA2 ILK ISY1 ITGA2B ITK KCMF1 LAPTM5 LASP1 LGALS3 LIN7A LOC728743 NAIF1 NFAM1 NLRP12 OR2W3 OSBPL9 PCYT1A PHC1 PJA2 PREX1 RAB24 RNF181 RTTN SP1 SPATC1 STX3 SUN1 TAL1 TDRD9 TMED8 TNRC6A UBTD1 WDTC1 ZNF566

Column: 41598_2024_76982_MOESM1_ESM.pdf-15-RGS19; 41598_2024_76982_MOESM1_ESM.pdf-15-ENSG00000171700
Genes (57): ACKR1 ALG9 ALKBH8 APOL3 AQP9 ARRB2 BDH2 C1orf226 CDKN1C CEP126 CHMP5 CHPT1 CNIH4 CYRIB DDHD2 EXOSC10 FAHD2A FAHD2B FKBP1B GSR GTPBP2 H4C8 HDAC4 HLA-DPA1 IGF2BP3 IPO9 KCTD21 KLK1 KLRC2 LANCL1 LRIG2 MAOA MEGF9 MSRA NFX1 OSBPL6 OSGEPL1 PAGE2B PCBP1 PCBP4 PLSCR1 PPP3CC PSTK PTK2B RAB5C RNASE1 SLC5A2 SOS2 STX10 TCN2 TESC TESK2 TGIF2 TSPO ZBTB4 ZNF500 ZNF549

Column: 41598_2024_76982_MOESM1_ESM.pdf-16-POMT1; 41598_2024_76982_MOESM1_ESM.pdf-16-ENSG00000130714
Genes (55): ATG9B ATP5MG C12orf76 CAPN13 CDK5RAP1 CNPY3 CYB5R4 CYP4B1 DPCD DPH3 E2F1 E2F3 ELK4 FBXL5 FN3KRP GATA3 GCNT4 GMPR H3-3A HSD17B11 IFITM1 IFITM3 KLHL42 LMNB1 LMO2 LRIG1 LRP10 MIMS2 MINAR1 MMADHC PADI2 PDCD7 POGK PRKACA RAF1 RFX5 RILPL2 SART3 SHROOM4 SLC41A3 SLC5A9 SLC6A6 STIM2 SULT1B1 TANGO6 TIGIT TIMM8B TXNL4B UBALD2 UBE3D WBP2 WDR1 YIPF3 ZNF185 ZNF211

Column: 41598_2024_76982_MOESM1_ESM.pdf-17-AKR1B1; 41598_2024_76982_MOESM1_ESM.pdf-17-ENSG00000085662
Genes (50): ACP3 ACTR1A ANKRD9 ATP9A BEX3 C5AR1 CAMK2D CAMTA2 CD163L1 CDC25C CEACAM21 CEP19 CLIP1 CPNE2 CSF3R DDB2 DNTTIP1 FAR2 FOXO4 GABPB2 GPR27 HSPA6 IL18R1 ITGB5 MAB21L3 MARK3 METTL17 MYO9A NME8 NOPCHAP1 OS9 PARP4 PLEK POLR2C PORCN PPP2R5A PRKACB RABGEF1 RPS6KA1 SH2D1A SH3BP5L TOR1AIP1 UBXN2B UQCR11 VMP1 VSIR ZBTB7B ZFAND3 ZNF10 ZNF703

Column: 41598_2024_76982_MOESM1_ESM.pdf-18-OMG; 41598_2024_76982_MOESM1_ESM.pdf-18-ENSG00000126861
Genes (52): ABCA3 ATP11A BCL11B CALM3 CBX5 CD81 CDH24 CDKL1 CDKN2D CLIC5 COX6A1 CRK DEPP1 DNAJC24 DUX4 EGLN1 FDFT1 GHITM GPANK1 GPR17 GPR18 HS1BP3 IGF2BP2 IRF4 ITGA4 NELFCD NUP188 NUP58 P2RY10 PDE2A PFN2 PIEZO1 POR PSME3IP1 PTCD2 RASGRP1 RGS10 RPAP1 SLC12A9 SLC35F2 SLC66A2 SNCA SPAG16 STOM STX11 TNFRSF25 TTC21B WAC WASF2 ZFYVE1 ZNF32 ZNF875

Column: 41598_2024_76982_MOESM1_ESM.pdf-19-MRPS25; 41598_2024_76982_MOESM1_ESM.pdf-19-ENSG00000131368
Genes (53): ACTR3 AKIRIN2 ANKRD36 ATP6V0B B9D2 BBOF1 BOD1 CCDC69 CFAP44 CLHC1 CLPX COP1 CPPED1 CREB5 CROT CTSA CYB561 CYP1B1 EIF2B5 FGFRL1 GLRX GOLGA8A GTF2IRD2B HAUS5 IFNLR1 IL4R KLHL12 LIG3 MDC1 MICAL1 NAA40 NDRG2 PLXNA2 PRCP PROK2 PRPF39 PTGS1 PTPRN2 RALGAPA1 RUFY3 SAMD15 SCAI SEZ6L SMOX SPATA7 TCN1 TSG101 VTI1B WDFY4 WIPI2 ZBTB14 ZNF678 ZNF746

Column: 41598_2024_76982_MOESM1_ESM.pdf-20-ABAT; 41598_2024_76982_MOESM1_ESM.pdf-20-ENSG00000183044
Genes (51): ABCA1 ADGRG3 BPGM BSG CABP4 CAMK4 CHST11 CMTM5 DEF8 DKK3 DPH2 DROSHA EDEM2 EEIG1 F13A1 FIS1 GOLGA8B GTF3C2 H2AZ1 ITM2C JAK3 KIF13A KLC3 LAMP2 LSM1 MAPK10 MRPS27 NELL2 NUCKS1 ORAI2 PARVB PATJ PPOX PPP2R5B PSEN1 RNF149 SPTLC1 STAU1 TESPA1 TGFB3 TIMCC TMA7B TMEM177 TMT1B TSEN34 TYW3 UBAP2 UBIAD1 ZNF337 ZNF514 ZNF841

Column: 41598_2024_76982_MOESM1_ESM.pdf-21-INPP4B; 41598_2024_76982_MOESM1_ESM.pdf-21-ENSG00000109452
Genes (53): ABHD12B ACSF2 ALG13 AP2M1 ARF1 ARHGAP27 ATP11B B3GNT8 CCDC14 CD82 CEBPA CMTM7 EPOR FAM53C HSDL2 IKZF2 IL1RAP INAFM2 JAK2 JDP2 KCNJ15 KIF22 KLHDC1 LIG1 LYRM1 METTL8 MXI1 NSUN3 ORM2 OTUD4 PDP1 PLPP1 REPS1 RFFL RNF185 RPAIN SELPLG SLC6A20 STAT5B TMSB4X TPGS2 TPM4 TTC31 TXLNG UBA5 UBC YBX3 ZC3H12D ZNF431 ZNF548 ZNF552 ZNF664 ZNF773

Column: 41598_2024_76982_MOESM1_ESM.pdf-22-IL32; 41598_2024_76982_MOESM1_ESM.pdf-22-ENSG00000008517
Genes (51): ABI1 AGO4 BRCA1 CATSPERG CD3E DCAF16 DPH7 GNG10 GP6 GPR107 GSK3B HADHB HSP90AB1 IL11RA ILF3 ITPK1 KAT6B KIN KNDC1 LIPH LRPAP1 MCCC1 MTHFS NCAPD3 NDUFA10 OCIAD2 OPLAH PDE4A PITRM1 POLG2 POLR1E PRDX6 QSOX1 SDHB SLC25A37 SOCS7 SPRY3 TASP1 TCOF1 THEM4 TLR1 TMEM156 TPRG1L TUBA8 VNN1 XK ZNF141 ZNF30 ZNF467 ZNF570 ZNF621

Column: 41598_2024_76982_MOESM1_ESM.pdf-23-MACIR; 41598_2024_76982_MOESM1_ESM.pdf-23-ENSG00000181751
Genes (56): AARSD1 ACTR1B ADARB1 BCL2 BLVRB C1orf198 CABYR CAMK2G CLEC2D CLYBL CMTM6 COX5B CYP4F3 DHRS7B ETV6 EVL FAN1 FBXO21 FGF13 G3BP1 GPSM3 GSTO1 HACD3 HNRNPH2 IARS1 KPNB1 LAMTOR5 LILRB5 LIMK2 LRPPRC LYPD2 MAFG MAML3 MGA MYL12B N4BP2L1 NEK6 NFATC2 NSUN2 OSCAR PIK3AP1 PLEKHA1 POLE3 PPFIA3 RIMKLB SF3B6 SIPA1L2 STMP1 TCF7 TMEM165 TOM1 TUBA1C TUFT1 ZNF112 ZNF558 ZNF577

Column: 41598_2024_76982_MOESM1_ESM.pdf-24-ZNF736; 41598_2024_76982_MOESM1_ESM.pdf-24-ENSG00000234444
Genes (48): ABCD2 ABTB1 ANKRD36B ANO10 ASB7 CD55 CMTM1 CRIP1 CYB5R3 DDX19A DDX27 DGKE DPP4 DYRK2 ELAC2 ELP1 GK5 GNS GPHRA IGFBP6 IL13RA1 IQGAP1 IRAK1BP1 KIDINS220 MAP1A MARCHF9 MGRN1 NIPAL3 NSG1 NSUN7 NUP107 OAT PADI1 PARP1 PEX3 RAC2 RBFA SLC30A4 SPOCK2 SRP14 TAF10 TBC1D4 TLR8 TRPM2 TTC19 ZNF529 ZNHIT6 ZZZ3

Column: 41598_2024_76982_MOESM1_ESM.pdf-25-NAA80
Genes (55): ABHD4 AK5 AMIGO1 APH1B B2M BICDL1 BUB3 C10orf143 CAPRIN2 CARM1 CBLN3 CCDC88C CLU DHRSX DORIP1 EIF2AK1 FES FKBP5 FOSL2 FURIN GUCD1 HAUS4 HLA-DRB1 JTB MAP1LC3B MAPKAPK2 MARK2 MFSD2B MKRN1 MMP11 MRRF NDE1 NDUFB1 NPM1 NUDCD3 PARP15 PCMT1 PGRMC1 QRICH1 RFC4 RGS12 RHD RHOT1 SCNM1 SLC12A6 SLC39A1 SNAP23 ST3GAL5 TMCC2 TMX4 UTP25 VPS8 YY1AP1 ZFP28 ZNF530

Column: 41598_2024_76982_MOESM1_ESM.pdf-25-ENSG00000243477
Genes (54): ABHD4 AK5 AMIGO1 APH1B B2M BICDL1 BUB3 C10orf143 CAPRIN2 CARM1 CBLN3 CCDC88C CLU DHRSX DORIP1 EIF2AK1 FES FKBP5 FOSL2 FURIN GUCD1 HAUS4 HLA-DRB1 JTB MAP1LC3B MAPKAPK2 MARK2 MFSD2B MKRN1 MMP11 MRRF NDE1 NDUFB1 NPM1 NUDCD3 PARP15 PCMT1 PGRMC1 QRICH1 RFC4 RGS12 RHD RHOT1 SLC12A6 SLC39A1 SNAP23 ST3GAL5 TMCC2 TMX4 UTP25 VPS8 YY1AP1 ZFP28 ZNF530

Column: 41598_2024_76982_MOESM1_ESM.pdf-26-LINC02863; 41598_2024_76982_MOESM1_ESM.pdf-26-ENSG00000238160
Genes (49): AGTPBP1 ARPC1A BIN1 CCDC66 CD177 CD1E CD247 CD40LG CREG1 CTSB DDAH2 DKC1 DNASE1L1 DZIP3 ECHDC2 EMC1 FBXL16 HACD2 HPCAL4 ITPRID2 KIAA0040 LITAF LRRC25 LUC7L2 LY6G6F MAGEE1 MYL4 NFATC1 PAXBP1 PLD1 PPP1R16B PSTPIP2 RAB18 RCAN3 RXYLT1 SEMA4A SEPTIN9 SLC48A1 SLIT1 STARD7 STK39 SULT1A1 TAF9B TDRD3 TLR4 TMBIM1 TSPAN14 VAV3 WARS2

Column: 41598_2024_76982_MOESM1_ESM.pdf-27-THAP9-AS1
Genes (56): ADCY4 AREL1 ARHGEF12 ATP6V1D B4GALT5 BAZ1A BCL2L1 BIRC3 CARS2 CEP112 CNKSR1 CYSLTR2 DHRS9 DNHD1 EEF1AKMT2 EHD3 ELANE ESAM FTO GBE1 GIPR GNRH1 HHEX HPS4 INPP5D ITFG2 KLF1 LILRB3 MAU2 NBPF1 NPEPPS OSBPL2 PARVG PCCA PCSK9 PPIAP40 PPM1K PRKCB PRKRA PTPRN RAB3IP RBP7 RNF144B RPTOR RSPH14 SEMA4B SPARC STAT3 STXBP2 TARS3 TGFBR3 TLN1 TMEM42 TRAF1 WDR89 ZNF143

Column: 41598_2024_76982_MOESM1_ESM.pdf-27-ENSG00000251022
Genes (55): ADCY4 AREL1 ARHGEF12 ATP6V1D B4GALT5 BAZ1A BCL2L1 BIRC3 CARS2 CEP112 CNKSR1 CYSLTR2 DHRS9 DNHD1 EEF1AKMT2 EHD3 ELANE ESAM FTO GBE1 GIPR GNRH1 HHEX HPS4 INPP5D ITFG2 KLF1 LILRB3 MAU2 NBPF1 NPEPPS OSBPL2 PARVG PCCA PCSK9 PPM1K PRKCB PRKRA PTPRN RAB3IP RBP7 RNF144B RPTOR RSPH14 SEMA4B SPARC STAT3 STXBP2 TARS3 TGFBR3 TLN1 TMEM42 TRAF1 WDR89 ZNF143

Column: 41598_2024_76982_MOESM1_ESM.pdf-28-ZNF491; 41598_2024_76982_MOESM1_ESM.pdf-28-ENSG00000177599
Genes (52): ALAS2 ALPK1 AMPH ARHGAP9 ATP6V0A2 CCNB1IP1 CCND2 CD5 CEP78 CHMP2A CYB5R2 DRC8 GALNT3 GLOD4 GMIP GPALPP1 GTF3C4 IMPDH1 ITLN1 KLHDC8B LAX1 LMTK2 LTK MAGEH1 MAOB NLRC3 NPL PAOX PCSK6 PDE6B PPM1A RORA SLC1A3 SLC22A14 SLC4A1 SMYD5 STMN3 SUCLG1 TAFA1 TBC1D30 TLE5 TMEM204 TOGARAM1 TRAFD1 TRIM34 TTN TWF2 UBASH3A UBE2H ZNF418 ZNF567 ZNF827

Column: 41598_2024_76982_MOESM1_ESM.pdf-29-MYLK; 41598_2024_76982_MOESM1_ESM.pdf-29-ENSG00000065534
Genes (49): ACSS1 ACSS2 ACVR2A AGFG2 BRD9 C19orf44 CD3G CD6 CXCR1 DCAF12 DDX31 EMID1 GNPDA2 H2BC6 HINFP HLTF HSPH1 LEPROT MARCO MPPE1 MSH2 NDUFA2 NOD2 NRN1 ORM1 OSBPL11 PET100 PHF19 PPP1R3B PRPS1 PWP1 RAB36 RIN3 RNF125 RP2 SAP30L SLC25A4 SLC25A45 SLC7A6 SPIN3 TLE2 TM9SF2 TMEM40 TRAP1 TRPM6 ZNF550 ZNF569 ZNF787 ZWILCH

Column: 41598_2024_76982_MOESM1_ESM.pdf-30-CDK20; 41598_2024_76982_MOESM1_ESM.pdf-30-ENSG00000156345
Genes (48): ADA ANKRD13A ANO9 ARHGEF37 C19orf12 CALHM5 CARNS1 CCDC183 CCR9 CLEC18A CRISPLD2 ELOC ELOVL4 ERI3 FAM20A FGGY FUT7 GCLM GNAI3 GRK6 HEMK1 IDH3A KIAA0825 KRT23 MCOLN1 MICU1 MS4A7 NADK NFE2 NSMF PCSK7 PCYT1B PKNOX1 PLB1 PPP4R2 RTL6 SLAIN1 SPCS1 STRADB SUPT7L TBC1D1 TDP2 TMEM183A TPD52 UBB UIMC1 UTRN ZNF649

Column: 41598_2024_76982_MOESM1_ESM.pdf-31-CYBRD1; 41598_2024_76982_MOESM1_ESM.pdf-31-ENSG00000071967
Genes (55): ABHD15 AHI1 ARF4 BIK CALD1 CFAP36 COPS7B DNAJC21 DUSP1 E2F4 FBL GALT GPER1 KCNE3 KEL KLHL21 LGALSL NBEAL2 NHP2 NIBAN1 NKIRAS2 NUP210 OFD1 PAM PDCD10 PLOD1 PRSS21 R3HDM1 RAB11A RBM4 RHOBTB1 S100A4 SAMSN1 SH3PXD2A SLC25A42 SLC49A4 SLC7A7 SPN SPNS2 TARDBP TCTN3 TFEB TOLLIP TRERF1 TRMT2B UHRF2 WBP4 WDR75 YEATS4 ZBTB39 ZNF250 ZNF341 ZNF516 ZNF785 ZNF789

Column: 41598_2024_76982_MOESM1_ESM.pdf-32-GORASP2; 41598_2024_76982_MOESM1_ESM.pdf-32-ENSG00000115806
Genes (50): ACACB ADD1 AEBP1 CCDC13 DAB1 DEDD2 DMAP1 DNAL1 DNMT3B EIF4B EXOC6B FMNL3 GCDH GOT2 GRB14 GRIP1 GSK3A HMGCR HPN IMP4 ITGA7 JPT1 KAT8 KDM4C KIF5B MAP2K5 MEN1 NIT2 OSBP2 PCED1A PHLPP1 PRKCH RAB5B RAD23B RARA RBBP7 SH3RF3 SNX10 SNX27 TANK TIMM23B TYSND1 UST VCL WDR54 XPO5 ZIK1 ZNF525 ZNF532 ZNF540

Column: 41598_2024_76982_MOESM1_ESM.pdf-33-Unnamed_0
Genes (48): ABHD16A ADAR ALOX12 ALPL AMN1 AP5B1 BRK1 CAPN1 CD300A CDC34 COL9A3 DISP1 DPPA4 FGD3 FGD4 HAVCR1 HCK HSD17B12 IFFO2 IL23A KCND1 KIAA0232 MAX MIGA1 MORC2 MTFMT NCOR2 NEUROD1 NFATC3 NFE2L2 NUP93 P2RX1 PARP2 SACK1G SLFN13 SPTLC2 THOC1 TMEM161B TRMT44 UBA52 ZBED11 ZDHHC19 ZFP64 ZMAT2 ZNF248 ZNF33B ZNF584 ZYX

Column: 41598_2024_76982_MOESM1_ESM.pdf-33-ENSG00000281706
Genes (47): ABHD16A ADAR ALOX12 ALPL AMN1 AP5B1 BRK1 CAPN1 CD300A CDC34 COL9A3 DISP1 DPPA4 FGD3 FGD4 HAVCR1 HCK HSD17B12 IFFO2 IL23A KCND1 KIAA0232 MAX MIGA1 MORC2 MTFMT NEUROD1 NFATC3 NFE2L2 NUP93 P2RX1 PARP2 SACK1G SLFN13 SPTLC2 THOC1 TMEM161B TRMT44 UBA52 ZBED11 ZDHHC19 ZFP64 ZMAT2 ZNF248 ZNF33B ZNF584 ZYX

Column: 41598_2024_76982_MOESM1_ESM.pdf-34-EXOSC4; 41598_2024_76982_MOESM1_ESM.pdf-34-ENSG00000178896
Genes (50): ACSL3 ADAMTSL5 ARF5 BUD31 CACNA2D3 CBL CDR2L DIPK1A DNM1 DOP1A DUS4L EBP EXOSC2 FAM32A FLCN FRMPD3 HAGH INPP5E ITGB3 KDSR LAMA2 MPIG6B MTRFR MYEF2 NBPF15 NDUFA1 NEUROD2 NLRC4 PCNT PHF10 PPP1R3E RRP1B SAMD3 SERINC1 SLC29A2 SLC4A3 SLC6A8 SPI1 TAS2R4 TKT TMEM134 TMEM18 TPP2 UBXN6 USP44 USP54 VEGFB WWP1 ZNF221 ZNF284

Column: 41598_2024_76982_MOESM1_ESM.pdf-35-ACYP1
Genes (50): ANK1 ANKRD18A CNPPD1 COG2 CTDSP1 DNM2 EBPL ELOB FCGR2A FKBP9 FRMD3 GPX1 GSDMB H2BC11 IL18RAP IL6R LLGL1 LMAN2 MAPKAPK3 MARS2 MLF2 MS4A4A MTSS1 MYO7B NOM1 OXCT1 PLEKHM1 PYCARD PYHIN1 RAB2A RAVER2 ROBO3 RPP21 RRP9 RXRA SDHAF2 SEC62 SHISA5 SLC35D1 ST3GAL4 STARD9 TIMP1 TMCO4 TMEM169 TMOD1 TOP6BL USP5 VAMP3 VCAN WWC3

Column: 41598_2024_76982_MOESM1_ESM.pdf-35-ENSG00000119640
Genes (51): ANK1 ANKRD18A CNPPD1 COG2 CTDSP1 DNM2 EBPL ELOB FCGR2A FKBP9 FRMD3 GPX1 GSDMB H2BC11 IL18RAP IL6R LLGL1 LMAN2 LOC122455342 MAPKAPK3 MARS2 MLF2 MS4A4A MTSS1 MYO7B NOM1 OXCT1 PLEKHM1 PYCARD PYHIN1 RAB2A RAVER2 ROBO3 RPP21 RRP9 RXRA SDHAF2 SEC62 SHISA5 SLC35D1 ST3GAL4 STARD9 TIMP1 TMCO4 TMEM169 TMOD1 TOP6BL USP5 VAMP3 VCAN WWC3

Column: 41598_2024_76982_MOESM1_ESM.pdf-36-GARS1-DT; 41598_2024_76982_MOESM1_ESM.pdf-36-ENSG00000196295
Genes (55): AGK AKT3 ANKRD55 AP1M2 BAG1 BTNL9 CARD11 CAV2 CD74 DGAT2 DMTN DOCK9 DST DZANK1 ELP2 EPHA1 FBXO32 FFAR2 GAB2 GNAI2 H2BC4 HECW2 IFT56 JAML KIAA1958 LDHB LTA4H LTAP1 MMP19 MTMR10 MUTYH MXD1 NMNAT1 NOP56 OAZ2 PDCD11 PPFIA1 PPIAL4C PRDM11 PXYLP1 RECK RRP15 SFMBT2 SMAGP SOX11 TAS2R20 THUMPD2 TMEM117 TMEM71 TOMM70 TRIB2 TSEN54 TUBG2 ZNF70 ZNG1B

Column: 41598_2024_76982_MOESM1_ESM.pdf-37-CYB5RL; 41598_2024_76982_MOESM1_ESM.pdf-37-ENSG00000215883
Genes (48): ADCY9 ANKRD36C ANXA2R ARL14EP BCKDHB CCNY CD1C CPAP CX3CL1 ENOSF1 EPHX2 ERLIN1 FANCG GALNT12 GTF2B HNRNPA1 INSL3 ITM2A KL KREMEN1 L3HYPDH L3MBTL2 MPHOSPH10 MRPL2 NSMCE3 NUP205 NUP43 PPBP PSMF1 RAD1 RANBP10 RILP SEPTIN1 SERGEF SERPINE1 SLC40A1 SMPDL3A ST3GAL2 STXBP5 THAP7 TMTC4 TRIM65 UNC5CL VPS37B XRN2 YWHAH ZER1 ZNF76

Column: 41598_2024_76982_MOESM1_ESM.pdf-38-PARP8; 41598_2024_76982_MOESM1_ESM.pdf-38-ENSG00000151883
Genes (54): ABTB3 AFG2A ATXN7L3 BICD2 CACNA1I CAMSAP1 CFP CILK1 CLEC4A CTSD DAPK2 DIP2B DPYD DYNLRB1 EIF3H ENO1 EXOSC6 FARP2 GPD1L H4C5 HEATR1 IL2RB KLHL18 L3MBTL3 LRRFIP1 LRRK2 NEURL1 NOL8 NR4A1 NRGN PAIP2B PGM1 PHLDA1 PLCG1 PROB1 PRUNE1 SERINC3 SLC2A4RG SLPI SORBS3 STAT4 STS SYTL2 TIMM10B TMEM63B TNFRSF10C TRIM21 TRIQK TSR1 UBE2M UBN1 UQCC1 USP11 ZNF749

Column: 41598_2024_76982_MOESM1_ESM.pdf-39-HDAC2-AS2
Genes (47): ABLIM3 ANTXR2 ARHGEF3 ARL2BP AXIN2 CDH26 CDIPT COPG1 CRYGS EBAG9 EPOP HLA-E IFT20 IL40 JAKMIP1 LBH LPGAT1 LY9 MAGED1 MOCS2 MYO19 NBPF9 NRBP1 PDGFRA PIK3C2B PMM2 PPAN PRKAR2A PUS7 R3HDM4 RAB3D RILPL1 SH3KBP1 SIAE SLC4A7 SNN TAGLN2 TAS2R14 TMBIM6 TRABD2A TRIM58 TSPAN5 UBE2G2 UGT8 USP3 ZNF181 ZNF281

Column: 41598_2024_76982_MOESM1_ESM.pdf-39-ENSG00000228624
Genes (46): ABLIM3 ANTXR2 ARHGEF3 ARL2BP AXIN2 CDH26 CDIPT COPG1 CRYGS EBAG9 EPOP HLA-E IFT20 IL40 JAKMIP1 LBH LPGAT1 LY9 MAGED1 MOCS2 MYO19 NBPF9 NRBP1 PDGFRA PIK3C2B PMM2 PPAN PRKAR2A PUS7 R3HDM4 RAB3D RILPL1 SH3KBP1 SIAE SLC4A7 SNN TAGLN2 TMBIM6 TRABD2A TRIM58 TSPAN5 UBE2G2 UGT8 USP3 ZNF181 ZNF281

Column: 41598_2024_76982_MOESM1_ESM.pdf-40-SLC4A8; 41598_2024_76982_MOESM1_ESM.pdf-40-ENSG00000050438
Genes (46): ACTR5 AFTPH ANGPT1 BEST1 CD2 CD300LF CDHR3 CKB COG6 CUX2 DCAF11 EPHA4 FDX1 GDPD3 GPR108 HABP4 HEPACAM2 INPP5B KCNC4 KIF5C LAS1L LHFPL2 MOB3A MRPS2 MX2 NFIL3 OGFOD3 PAICS PAIP2 POLR1B RAD17 REEP5 RNF135 SLC25A39 SLC4A4 SPG21 SPICE1 SRSF7 STXBP4 SUCNR1 TASOR2 TIPE1 TRRAP TSPAN9 TTC39C ZNF296

Column: 41598_2024_76982_MOESM1_ESM.pdf-41-CARF; 41598_2024_76982_MOESM1_ESM.pdf-41-ENSG00000138380
Genes (52): ANKMY1 AP2S1 C5orf63 CANT1 CCDC102B CCDC122 CCDC125 CDC73 CELF2 CLEC5A CTDSPL DDX18 DOCK10 DOK1 DOK4 DTHD1 GP1BB GPA33 GPR171 HNRNPA0 HNRNPK IRS2 KLRG1 LTBR MAD2L1BP MAP3K20 MARCHF8 MIEN1 MOSPD3 MPHOSPH9 NINL PACSIN2 PRDM15 PRKAR2B RING1 RNF227 SDHAF3 SSH1 ST14 STYXL1 TMEM14A TNFRSF1A TST TUSC2 USP46 VIM VPS25 WDR46 WSB1 XRCC5 ZFYVE28 ZNF568

Column: 41598_2024_76982_MOESM1_ESM.pdf-42-Unnamed_0
Genes (49): ADAM10 ALDOA ARHGAP6 ATG3 ATMIN ATR CACNA1H CCDC138 CFL1 CLCF1 CRISP2 CSAD DCAF17 EIF4E3 FAM167A FAM209B FKBP15 G6PD GNAQ GPHRB GPR183 HYCC2 ING5 L2HGDH LAMC1 LMCD1 MAP2K3 MTURN NFYC NUP50 ODC1 OPRL1 PIK3CG PLEKHO2 PPP1R21 RHOBTB2 RPL14 SERPINB8 SLC15A3 SPEF2 SRP68 TMEM127 TPK1 TSPO2 TTLL1 XRCC4 ZC3H14 ZNF235 ZNF618

Column: 41598_2024_76982_MOESM1_ESM.pdf-42-ENSG00000218565
Genes (50): ADAM10 ALDOA ARHGAP6 ATG3 ATMIN ATR CACNA1H CCDC138 CFL1 CLCF1 CRISP2 CSAD DCAF17 EIF4E3 FAM167A FAM209B FKBP15 G6PD GNAQ GPHRB GPR183 HYCC2 ING5 L2HGDH LAMC1 LMCD1 LOC122539214 MAP2K3 MTURN NFYC NUP50 ODC1 OPRL1 PIK3CG PLEKHO2 PPP1R21 RHOBTB2 RPL14 SERPINB8 SLC15A3 SPEF2 SRP68 TMEM127 TPK1 TSPO2 TTLL1 XRCC4 ZC3H14 ZNF235 ZNF618

Column: 41598_2024_76982_MOESM1_ESM.pdf-43-RIT1
Genes (45): ACP7 ARF3 ARG2 ARSK ASB8 BAZ1B BBS2 BKGD C7orf25 CPEB4 CSF2RB CYTIP DUSP14 ELMO2 EMB GLS2 GPSM2 HIVEP3 HPGD LARS2 LIPN MAP1LC3B2 MBOAT7 MCM7 MLPH NADSYN1 NPIPB5 NUP160 PLXNA3 PPP4C PSD4 PURA RFLNB RFX7 SACS SCMH1 SHOC2 SMPDL3B TAF12 TMEM268 TUBB2A ZFP30 ZNF275 ZNF599 ZSWIM5

Column: 41598_2024_76982_MOESM1_ESM.pdf-43-ENSG00000143622
Genes (47): ACP7 ARF3 ARG2 ARSK ASB8 BAZ1B BBS2 BKGD C7orf25 CPEB4 CSF2RB CYTIP DUSP13B DUSP14 ELMO2 EMB GLS2 GPSM2 HIVEP3 HPGD LARS2 LIPN LOC124904411 MAP1LC3B2 MBOAT7 MCM7 MLPH NADSYN1 NPIPB5 NUP160 PLXNA3 PPP4C PSD4 PURA RFLNB RFX7 SACS SCMH1 SHOC2 SMPDL3B TAF12 TMEM268 TUBB2A ZFP30 ZNF275 ZNF599 ZSWIM5

Column: 41598_2024_76982_MOESM1_ESM.pdf-44-FCMR; 41598_2024_76982_MOESM1_ESM.pdf-44-ENSG00000162894
Genes (15): CASP4 GAR1 GNPNAT1 GYPC HEG1 IFT80 ISOC1 KBTBD7 KLHDC4 RGL2 RNF123 SERPINB9 SF3B3 SLC18A1 ZNF572
